Paper: PMC13664009
Source: Rummagene, which extracts columns of genes from supplementary tables. Genes are given as human symbols even where the study used another organism, and not in the table's order.

Column: v1.xml-Table_3-Target_Gene
Genes (12): ALPK3, KCNH2, LMNA, MYBPC3, PCSK9, PKP2, PRKAG2, SCN5A, TAGLN, TBX20, TNNT2, TTR
